Gene lists read by software from the paper's tables and supplementary files (Rummagene). Names were converted to human gene symbols, whatever the organism studied; row order is not kept.

Genes (13): EGFR SLC1A2 ALDOC CSPG4 PTPRC CD44 SOX2 MADCAM1 POU5F1 CD68 CD34 PECAM1 SLC2A1
Column: sciadv.ady4738_sm.pdf-1-Antigen

Paper: PMC12551706
